Paper: PMC5814251
Gene lists read by software from the paper's tables and supplementary files (Rummagene). Names were converted to human gene symbols, whatever the organism studied; row order is not kept.

Column: v1.xml-Table_1-BBS_Gene
Genes (21): BBS7, BBIP1, CEP290, TTC8, CFAP418, BBS1, BBS12, IFT27, TRIM32, ARL6, BBS4, BBS10, MKS1, BBS5, LZTFL1, BBS9, WDPCP, BBS2, MKKS, IFT172, SDCCAG8

Column: v1.xml-Table_1-HGNC
Genes (20): IFT27, BBS10, MKS1, BBS1, BBS7, BBIP1, ARL6, BBS12, BBS9, BBS2, WDPCP, LZTFL1, IFT74, TRIM32, BBS5, TTC8, SDCCAG8, CEP290, MKKS, BBS4
